Paper: PMC7894329
Source: Rummagene, which extracts columns of genes from supplementary tables. Genes are given as human symbols even where the study used another organism, and not in the table's order.

Column: DMCN-63-252-s010.docx-0-Gene
Caption: a list of treatable metabolic disorders that can present with movement disorders, see Table **S1**  Table S1: Treatable inborn errors of metabolism that can present with pediatric movement disorders  Click here for additional data file
Genes (19): ABCD1 ARSA ATP7B BTD CBS DDC GALC GBA1 GCDH GCH1 MMUT MTTP PAH PHYH PTS SLC19A3 SPR TH TTPA
